Gene lists read by software from the paper's tables and supplementary files (Rummagene). Names were converted to human gene symbols, whatever the organism studied; row order is not kept.

Genes (23): ACTA2, SCG2, FN1, COL6A3, PMEPA1, VEGFC, CAPG, DAB2, TNFRSF11B, ITGA2, MMP1, RGS4, WIPF1, SNAI2, AREG, PTHLH, TNC, LRP1, PCOLCE, LAMA3, TIMP3, VIM, TGFBI
Column: gutjnl-74-3-s002.xlsx-EMT-Gene_Symbol

Paper: PMC11874294
